Paper: PMC4873291
Gene lists read by software from the paper's tables and supplementary files (Rummagene). Names were converted to human gene symbols, whatever the organism studied; row order is not kept.

Column: pone.0155875.s005.xlsx-S1_Table-Symbol
Caption: exposures using two-sample t-test and found 154 genes significantly differed between the two exposures (**S1 Table**)  Genes delineating early adaptive and cytotoxic responses after 4 h Zn2+ exposure(XLSX)  Click here for additional data file
Genes (146): LIMCH1, RIPOR2, HP1BP3, CD44, SGMS1, SERPINE1, TCEA1, MBP, FAM167A, RAB30, H2AZ2, TUFT1, NSMAF, RNF103, VCPIP1, CCN1, TGFB2, CCNYL1, MDFIC, H3C3, SGMS2, ETS1, TIMP4, CDKN1A, SOCS2, LPAR1, ERO1A, CCDC117, RND3, PTGER2, ZNF761, S100P, HSPA1L, PLA2G4C, H4C8, SPRY1, MAP2K3, KRT19, ZNF189, P4HA1, TENT5C, RASL11B, ZNF800, DDA1, DNAJB9, TMEM31, PIP4P1, GADD45A, GLIPR1, DKK1, THBS1, MCL1, H2AC20, SENP5, TM2D2, ADAM9, H2AC19, TXNRD1, ADH1A, NCKAP1, PLA2G12B, AZIN1, DKK4, NFIL3, FHIP2A, DNAJA4, NT5DC3, ZNF670, FERMT2, TSC22D3, STX3, NABP1, MAD2L1BP, SOD2, PTPN1, GEM, H2BC21, STC2, ID2, AP4B1, OGT, ITPRID2, DCAF7, WDR35, TSC22D2, ASGR1, ID1, STAM, FILIP1L, SPRED2, PTGER4, TTC39B, WEE1, H3C8, SOX9, STXBP5, UBL3, H2AC18, MAPK6, CSRP1, ERRFI1, CPEB3, FEM1C, H2BC5, ARHGAP20, EGR1, DUSP10, EEA1, VASN, DNAJB6, SPRY4, FJX1, NKRF, FAM76B, OTULIN, S1PR3, SH3BP4, CXCL8, HSPA4L, JAK1, NUAK2, HSP90AB1, SNAI1, RB1, MYC, NR4A2, COL12A1, DUSP5, HNRNPA2B1, HSPA6, SRXN1, PRKAG2, FLRT2, MXD1, PUM2, SC5D, UBR2, SERPINE2, H2BC12, DNAJC25, ARL5B, TRIB1, TENT5A, GCLM, GNG12, OR2B6

Column: pone.0155875.s008.xlsx-S4_Table-Unnamed_0
Caption: 4 h of exposure (Fig 5C). Tabular results of this comparison are presented in **S4 Table**  RT-qPCR validation of microarray analysis and biomarker selection.(XLSX)  Click here for additional data file
Genes (30): MXD1, MAP2K3, RB1, PTGER4, EGR1, SOD2, ETS1, GCLM, GADD45A, CXCL8, TGFB2, DUSP5, SRXN1, JAK1, MBP, FILIP1L, THBS1, CDKN1A, TXNRD1, WEE1, MYC, GNG12, EEA1, HSPA4L, H4C8, SERPINE1, SNAI1, MCL1, ID1, TSC22D3
